Paper: PMC6826001
Source: Rummagene, which extracts columns of genes from supplementary tables. Genes are given as human symbols even where the study used another organism, and not in the table's order.

Column: CAM4-8-6684.nxml--Host_gene_symbol
Caption: of different types of circRNAs in HCC tissues are shown in Tables 1 and **2**  Function of circRNAs acts as miRNA sponge in HCCEIF4G3HIPK3RSL1D1PRKCITRIM11RBM23MTO1SMARCA5
Genes (8): EIF4G3, HIPK3, MTO1, PRKCI, RBM23, RSL1D1, SMARCA5, TRIM11
